Paper: PMC8700786
Gene lists read by software from the paper's tables and supplementary files (Rummagene). Names were converted to human gene symbols, whatever the organism studied; row order is not kept.

Column: foods-10-02989.nxml--Gene_Names
Caption: at least twofold (p < 0.05). The identification and related information ware shown in **Table 2**  Differentially abundant proteins in ovine M. longissimus lumborum (LL) and M. psoas major (PM) muscles at day 1 or day 5 postmortem storage (4 °C)ALBCKMALDOBGAPDHCA3HSPB11AK1PKMACTA1ENO2MYL1B
Genes (10): ACTA1, AK1, ALB, ALDOB, CA3, CKM, ENO2, GAPDH, IFT25, PKM
